Paper: PMC11840472
Source: Rummagene, which extracts columns of genes from supplementary tables. Genes are given as human symbols even where the study used another organism, and not in the table's order.

Column: JRE-60-77.nxml-TABLE_1-Gene_Id
Genes (10): SCD, LDLR, SLC20A1, DUSP6, MSMO1, PC, AKR1C2, INSIG1, GALNT15, COL5A3

Column: JRE-60-77.nxml-TABLE_1-Gene_name
Genes (11): COL5A3, LDLR, PC, TXNIP, DUSP6, SLC20A1, AKR1C2, MSMO1, GALNT15, SCD, INSIG1

Column: JRE-60-77-s001.docx-0-Gene
Genes (6): SOX2, LPL, ACAN, PGK1, NANOG, SPARC

Column: JRE-60-77-s002.xlsx-Cytokine_Treatment_Day_1-Geneid
Genes (838): SLCO5A1, RPS6KA1, KCTD16, MTFR2, OASL, ALDH3A2, APOBEC3B, HCFC1R1, P2RX6, KIF20A, ICAM1, PPIF, HNRNPAB, DDIT4, GDF15, PRC1, SMC1A, CDK1, TAP2, ZFP36, KIF15, CTSF, FMNL3, CDCA2, ZC3H12C, RMI2, LIF, SLAMF8, NLRC5, GPX3, THNSL2, PNP, ARHGAP26, ADAMTS6, ROBO3, DIRAS1, CEP128, KIAA1549L, FAM110A, MB21D2, RASGRP3, DNASE2, PBXIP1, UBE2C, BDKRB1, DDIT3, ARHGAP11A, TMEM130, CDC25A, EME1, LAMC2, SLC6A8, CENPE, MOK, NCAPD2, CBX5, RPA2, SCUBE3, P4HA2, ARL6IP1, WWC1, RND3, MFSD2A, NET1, CENPO, KIF14, SCRG1, TNIP3, HDAC11, KCNT2, TTLL1, CTPS1, LRRN3, SPAG5, SLC2A12, CLDN11, FNBP1, ZNF436, KLF6, VEGFC, KIFC1, PRNP, NUP205, BAZ1A, KIF20B, DIO2, UBE2S, PASK, STEAP1, MYBL2, PI4K2B, BTN3A2, IDH1, DCLRE1B, GPNMB, WNT9A, LRR1, FBXO5, BIRC3, SACK1D, HERC4, BNIP3, SNAI1, TSNARE1, ULK1, ORC1, TSPAN11, TOX2, SLC7A2, POLE2, CDC25C, SLC35F2, HMOX1, LMNB2, TYMS, SEMA3B, MCM4, IQGAP3, FHOD3, KPNA2, ARHGEF2, CEP55, COL17A1, ADM2, ASNS, RFC3, DEPDC1B, BTG2, GMNN, VRK1, IL4R, RARA, KIF18A, DONSON, CTSS, PXK, AUNIP, ECT2, CYLD, PPT2, SHMT2, CYGB, AJAP1, BRCA1, SLC38A5, HMGA2, PSAP, ELOVL6, TUBA1B, CCNB2, CCNA2, TMEM8B, PRIM1, CEP135, KIF2C, GPSM2, LMNB1, VIT, POLQ, PPP1R3C, PBK, DCK, DAW1, MND1, BRIP1, DGAT2, NAB1, VAT1, ALDH1A1, CENPH, STATH, SLC40A1, RTN2, IGFBP2, STRIP2, E2F2, SKA1, NUP188, CDKN3, LRRCC1, ITGA2, CXCL6, TNC, CLPB, RSPO2, FANCD2, NRIP3, CSTA, MMP11, MCM2, ULBP1, C5orf34, NCEH1, NUP35, PRDM1, BUB3, PIP5KL1, TCEA2, SKA3, IFITM2, MEIS2, GJC1, PDE3A, SAMHD1, CCDC15, ITPKC, EZH2, SLC39A8, PHGDH, CENPM, BIRC2, PARPBP, DIAPH3, IL6, PRRT1, WFDC1, BICD1, KIF11, PSPH, LIN9, FBXO25, CCP110, DARS2, NCAPG2, DDX39A, WDR76, PTTG1, ZBED3, OGN, SPC24, PIR, IRAK2, NFE2L3, OMD, PTPRM, HAUS8, ATP6V1G2, PCK2, TRIP13, RSL24D1, MCM6, MAD2L1, TIFA, EVI2B, CTH, POC1A, TMEM91, DDX11, MYBL1, TRAIP, USP13, CCNB1IP1, ARHGAP22, DSN1, CLSPN, TNNC1, POLD4, TOP2A, SLFN13, TCF7L2, GALNT12, KIAA0586, ARSI, PALM, CLIP4, RIBC2, DPYSL2, AZI2, HERPUD1, PPIL1, TCP11L2, CENPF, RPS27, SEC23B, FANCA, TMEM106C, NDC1, ERCC6L, SYBU, RNF41, PSMD2, RAD54L, CMBL, ERP29, JMY, FAM111B, SMTN, KLF5, MPHOSPH9, CCDC14, SLC22A4, MXI1, AJUBA, PGLS, ZHX2, NUSAP1, RFC4, CEBPG, MAP3K12, UBE2T, CYB5D2, GSTCD, ALDOC, SLC3A2, PKMYT1, CIT, RACGAP1, BARD1, DOCK10, TCEA1, TBC1D1, PITPNC1, LYAR, SHMT1, HELZ2, GINS1, SLC5A6, RECQL4, PARP1, E2F7, RECQL, TUBG1, TM4SF1, GSTM2, SMAP2, RNF187, CLN6, TTLL4, DHFR, SHCBP1, HJURP, TUBB4B, C1orf21, AURKA, MIS18A, ATAD5, PARP2, ATR, TROAP, PMAIP1, SCLT1, ERLIN1, TNFAIP3, XRCC3, RCC2, MFAP4, ASPM, FJX1, TXNRD1, OLFML2B, STAC, LY6K, NUP50, SMC2, ANLN, CALCOCO1, MCM5, RFX5, HAS2, DBF4, PTK2B, ADAMTS4, OSGIN1, UBR7, MCM8, PLK1, CENPQ, CENPU, NUP155, ZNF358, DNER, INPP5B, LSAMP, ASAP3, TPX2, BCL2L12, PLEK2, GALE, MYO16, PRR11, GAS2L3, SPC25, TDP1, CENPK, RNASEH2A, TANGO6, ZWILCH, RIPK2, TRAF3, MYOZ1, SIPA1L3, POLD1, TCF19, NDRG1, SFPQ, SRGAP3, FAM111A, CDT1, MELK, SLC22A15, EPHX1, PSAT1, MIS18BP1, MOXD1, CHTF18, ITGA11, THEMIS2, PTN, SLIT3, CCDC88A, CEACAM19, SLC1A5, GPT2, UHRF2, NCAPH, RBCK1, RRM2, EIF2S2, CRLF1, LONP1, HMGB2, ENC1, TRPA1, KCND3, MEX3B, CNTRL, IFT140, NDC80, CEP192, TOPBP1, NEURL1B, BTG3, PNPLA2, IL32, GINS4, CEP97, SLC7A5, COMT, CPM, KAZALD1, SULT1B1, MMP3, AKR1B1, CKAP2L, CDK2, TMEM132A, RFC2, CDCP1, TMEM59L, CEP78, NUP160, IL33, ODF2, AURKB, TAPBP, ANP32E, CENPA, MKNK2, MAPK13, RGMB, NRP2, HELLS, PLA2G4A, UAP1, TP53I11, FANCI, RNH1, ZNF581, NUP107, OIP5, CDC6, CHAC2, DCBLD1, LYRM9, DIRAS3, FRMD4A, KLF15, KIF4A, IL20RB, ABHD14B, INPP5K, XPOT, KYNU, FEN1, KLHDC7B, CSE1L, DLGAP5, CTF1, FOXM1, GPR68, CDC7, SLC2A6, DMC1, NUF2, LRIG1, ING4, HAS3, NFKB2, CDKN1A, SRPK1, CXCL5, EPDR1, NCAPG, RAD18, MTBP, FOSL1, SUV39H2, ICMT, OGDH, MSH2, CDCA3, PI16, MYEF2, PPM1M, PLCD3, RBMS3, MXD3, CKAP2, WDHD1, IGBP1, C1QTNF1, PLAU, MKI67, KIF18B, KCNJ15, BLM, SYNGR1, SERPINB2, GOT1, CDCA4, LGALS3, SLC16A4, TEX264, MUC13, SEMA3C, TICRR, SLC16A6, RDH10, RFC5, GREM2, ERI1, KIF22, NUP85, TFPI2, DEPDC1, TMEM132B, SLC43A3, NEK2, TONSL, SLC6A9, CSTF2, CDCA7, ESPL1, SLC48A1, SMC4, NFKBIE, SLC7A14, INCENP, TMEM26, SSC5D, BUB1, CAMLG, TIPE1, AGPAT5, TPD52L1, INHBE, JDP2, MME, COMP, VEPH1, ETNK2, TRIB3, SLC2A11, MYPN, PPP4R4, GALNT6, SLC38A1, RBL1, KCNG1, EREG, CACFD1, FANCB, TMEM42, CDKN2C, TIMELESS, DPH5, BCAT1, RAB40B, OPLAH, LPXN, RFWD3, TNFRSF1B, FLRT1, STMN1, CDC45, EXO1, CENPW, STEAP1B, TACC3, GNG7, TRAF2, HYLS1, CHEK1, MET, ECI1, LAMP3, KIF23, NR4A3, CES2, CDCA5, ASPN, HSPA12A, SASS6, STIL, MGME1, HTR2A, OAS3, EIF1, ZWINT, EIF4B, C1GALT1C1, KIF24, PTK7, GINS2, PSRC1, BCAM, SPDL1, NACAD, NUPR1, ZNF395, NT5C2, TMPO, MAP1LC3A, NASP, EMP2, HAUS6, RFX8, DTYMK, HDAC5, GPRIN1, PDSS1, DNMT1, AKNA, AMPD3, CCL7, CDCA8, ECM2, CCNF, SLC27A1, RHOBTB3, PPP2R1B, PRKG1, SACS, ACKR4, OSR2, BNIP3L, IGF2, PPL, CLDN1, SUV39H1, COXFA4L2, PAQR4, NFKB1, FSTL3, TNNT1, ZNF714, CD82, MANEA, FTL, CCNE2, C4orf46, MTSS1, NUP93, MTHFD2, CENPP, CHEK2, CAMK2N1, BIN1, ERAP2, BUB1B, DNAJC9, PLCXD3, RAD51AP1, CCDC134, NUMBL, GINS3, RRM1, EIF4EBP1, CEP152, SEL1L3, TJP2, NUDT15, E2F8, MCM3, MAPRE1, ESCO2, MAP2K5, FBXO44, ABHD4, HMMR, TOP1MT, ARHGEF39, GSN, BLVRB, IL16, ATF4, CBS, KNSTRN, DNAJB2, WDR62, MOCOS, NEIL3, ZNF215, BCL2A1, TTK, ATAD2, GTSE1, CXCL1, PELI2, ADAMTS13, FIGNL1, PLCD1, PDCD4, HSD11B1, PCNA, NANOS1, NCAPD3, EHF, MMP1, POLE, MMS22L, ORC6, RPL10, DHRS3, MFGE8, DOCK2, C21orf58, POLD3, CXCL3, COLGALT2, CPAP, LIG1, TP53INP1, DTL, ADAT1, BIRC5, MCM10, GYPC, IL1B, RANBP1, ZNF446, E2F1, SIGLEC15, SEMA4G, ZNF367, FGF5, BORA, STARD8, CDCA7L, C1QTNF2, SCFD2, PDGFA, CCDC18, ALDH1L2, TSPAN13, LBH, CENPN, PSMC3IP, GRB10, FKBP5, FBXL5, POLA2, COL13A1, TM4SF20, HS3ST3A1, MASTL, PHF19, GEM, TUBB, CKS2, BRCA2, GEN1, XRCC2, SUGP2, CENPI, CCBE1, PODNL1, DPYSL3, POLA1, ITGA5, KRT15, RELB, FAIM2, OGT, MTHFD1, ISLR, FANCC, MCM7, SAPCD2, RTTN, FANCM, VLDLR, CENPL, SLC1A4, DNA2, ASF1B, HAX1, LRRC56, ITGBL1, CDC20, P4HA1, PAPPA2, OLFM2, SLC25A13, KLHL24, DNAJC10, RAB39B, ARVCF, KNTC1, CCPG1, NRG1, RAD51, KLF17, KCTD15, PLK4, EPHB3, PDCD1LG2, CCL2, PSME2, HSPA1B, CHAF1B, RAP1GAP2, DIAPH1, CHAF1A, PLOD2, CCNB1, C18orf54, ARSJ

Column: JRE-60-77-s002.xlsx-Cytokine_Treatment_Day_3-Geneid
Genes (518): RORA, KRT7, ALPK2, COMP, IFI6, OMD, ZBED3, CHEK1, GPSM2, LRP1, LMO7, VEPH1, MASP1, KIF2C, NR4A3, FANCD2, TPD52L1, BEX1, NCAPH, AURKB, DHFR, CDC20, OAS1, IL20RB, P4HA1, CXCL6, TNFSF13B, PTTG1, PSRC1, ESPL1, PPT1, RAPGEF3, MX1, GSTM5, SULF2, MTHFD2, SESN2, DIO2, SLC29A4, BRINP1, SLC7A5, SLC6A9, IGFBP3, KLHDC7B, SLC39A8, NUF2, GPRC5B, ABCA8, PARP9, SPAG5, ZNF853, SPRED2, SERPINB2, NUSAP1, DTYMK, LONP1, DPYSL2, TM4SF1, SLC9A9, ATF4, RDH10, FKBP11, TIMP3, EPDR1, TTK, CD74, HAX1, TCEA1, DSN1, OAS3, HSPA9, ADIRF, MLXIPL, SLC3A2, RASL12, INHBE, SVEP1, PSG1, SLC1A4, MXI1, RNF187, ECT2, KIF14, MMP1, TNFRSF10D, OLFML2B, PRNP, SCARA3, ITPKB, CBS, ITPR1, ARHGAP11A, RACGAP1, APOL1, COL3A1, PLA2G4A, MXD3, ECM2, FGL2, CENPA, PCK2, SYDE2, UBE2C, HERC6, GBP2, MOXD1, RPA3, KCTD15, CBR3, PLCD4, CHAC1, MTMR11, PDE1C, SYBU, CAPG, C1QTNF6, PRR11, B3GALT4, CTSK, PLK1, DRP2, S100A3, APOL4, KLF15, INSIG1, TIMM44, MELK, FOXC1, HLA-B, MAD2L1, GALNT15, GGH, MFAP5, IFI44L, BST2, NLRC5, ANKRD65, NCAPG2, SLC1A5, FGF18, RPL22L1, RRM2, C1RL, PLCB4, VWA5A, GALNT12, C18orf54, DDIT4L, AK4, PDIA5, INMT, NCAPG, GDF15, ZNF423, PC, MOCOS, SAMHD1, CENPE, DHRS3, APOBEC3B, PDGFRL, MVP, LRP4, OIP5, SIAH2, XBP1, CD82, GPC4, NXPH4, FBXL5, SOCS3, ITGA11, DMD, VTN, KYNU, COXFA4L2, ANGPTL4, TCF19, STEAP1, CCL2, SLC16A6, TRAF3IP2, TMEM132A, MMP27, CENPW, CST1, RHOBTB3, TGFBR1, IGFBP5, TUBA1B, SLC38A1, RAPH1, C3, JDP2, ASPN, BUB1, BAALC, MYBL2, AKR1C2, STMN1, FLT1, HMCN1, DDIT4, PHKG1, ANPEP, RIMS3, PKIG, C1QTNF2, COL8A1, CENPI, PEAR1, STIL, ETV5, GMNN, TICRR, NEURL1B, ODC1, HCN2, CDCP1, BHMT2, GDF5, CDCA8, TNXB, NEU1, AKNA, NFE2L3, LOX, GULP1, PDIA4, SEL1L3, CEP55, COLEC12, CSTA, MAPK13, ARHGEF2, S100A10, SLC25A37, LMNB1, GRB10, LOXL1, CEBPG, IQGAP3, SLC7A1, LSS, GTSE1, ANKRD35, SRPX2, JMY, DPT, EIF2S2, ERCC6L, EIF4EBP1, TFPI2, HSD3B7, HSPA13, EMILIN1, FLRT1, CSGALNACT1, ERRFI1, NUPR1, S100A4, DPP4, NANOS1, CDCA3, CDCA5, CENPK, TAGLN2, GALNT6, IFIT1, COLGALT2, KIFC1, IL32, NDRG4, QRICH2, ADAMTS14, ASF1B, ERN1, SGCG, SLIT3, TNFAIP3, FOXM1, ASPM, HSPB3, ZWINT, BIRC5, IGF2, AKR1B1, MYPN, LAMB3, SLC12A8, SEMA3D, CXCL1, DLL1, SPC24, GALNT5, ID4, TK1, ARSI, DOCK2, NFE2, KIF22, KCND3, TYMS, STAR, RELB, CDKN3, ITGA8, NRM, CHI3L2, SGPL1, PSME2, ADM2, MKNK2, CMKLR1, IFI27, KIF11, ARHGAP28, IFRD1, BDKRB2, ATP2A3, RARRES1, BUB1B, G0S2, MRGPRF, BATF2, TSC22D3, DEPDC1, OAS2, IL33, LPXN, DBI, FOXQ1, SLC22A15, ST6GALNAC3, CDC25C, TOP2A, BCAT1, CCNF, ULBP1, ACYP1, SKA3, TFRC, KIF15, DLGAP5, THBS4, CDKN2C, TYMP, TRIP13, COX7A1, SHMT2, TMEM209, GPT2, PAPPA2, ALAD, CKAP2, NEK2, MCM4, C1QTNF1, GRIP2, AFAP1, SACK1D, BDKRB1, RFX5, NPAS2, GPCPD1, AKR1C3, PSMB9, CCNB2, TUBE1, PVR, LAMP3, CA12, CCNB1, PAPPA, DACT1, CIT, DDIT3, CTH, CYTH3, KIF23, SMAP2, CTSS, CENPF, TROAP, GTPBP2, SDK1, IL1RN, DEPDC1B, RNF157, KIAA1217, BORA, IL16, A4GALT, ALDH1L2, CDK1, COL15A1, FAM167A, CALM3, EDEM2, HERPUD1, HIF3A, GPX3, LPCAT3, CADPS2, TAPBP, KPNA2, RNF41, PAWR, CKS2, KCNT2, MTHFD1L, MMP19, PTPRM, SHCBP1, MKI67, CSDC2, PSAT1, LY6K, CMTM4, OGDH, NCALD, C12orf75, NDC80, TNFSF10, OLFM2, MX2, KBTBD11, MEDAG, INCENP, HMMR, QPCT, ZNF773, PRC1, GPC6, ALDH2, TSPAN2, DDX21, TEX29, PSME1, LBH, PSD4, MMP3, IFIH1, ANKRD37, BNIP3L, HOPX, B2M, ALDH3A1, SREBF1, GRPEL2, PNMA2, ISG15, RNF112, POC1A, JADE1, EPAS1, KCNG1, INPP5B, BTN3A2, SLC7A8, HTRA3, CKAP2L, UNC5B, LUM, DNAJC6, CENPH, CENPO, IFIT3, VLDLR, FAIM2, IFI44, SCRG1, SHMT1, EIF1, GOT1, SCFD2, P4HA2, TPX2, RSL24D1, RAB39B, AJUBA, XPOT, ASNS, KIF4A, SELENBP1, EIF5, CENPM, PPP1R3C, AURKA, KCTD16, EDIL3, VEGFA, AIMP2, LTBP2, CD302, CASP1, STARD5, DUSP6, MAMSTR, KIF18A, PHGDH, ANLN, CCNA2, PENK, CCKAR, KIF20B, TACC3, TM4SF20, ERAP2, TRIM47, TJP2, PBK, TRIB3, RSPO3, GSTM4, CLDN7, KIF20A, CCPG1
